Gene lists read by software from the paper's tables and supplementary files (Rummagene). Names were converted to human gene symbols, whatever the organism studied; row order is not kept.

Genes (9): CSNK2B B4GALNT1 TASOR NUP188 LARP4 BACH1 CYTH2 SYNM CTNNBIP1
Column: DataSheet1.docx-3-Gene1_2
Caption: Click here for additional data file

Genes (6): GRB2 SIN3B FCRL5 FOXO3 MEST SLC14A1
Column: DataSheet1.docx-5-Gene1_2
Caption: Click here for additional data file

Genes (7): MED8 PHKA1 CHD3 CNOT4 ARFRP1 TFAP2B B4GALNT1
Column: DataSheet1.docx-7-Gene
Caption: Click here for additional data file

Paper: PMC8851383
